Paper: PMC5056181
Source: Rummagene, which extracts columns of genes from supplementary tables. Genes are given as human symbols even where the study used another organism, and not in the table's order.

Column: Data_Sheet_2.XLSX-Ubiquitin_conjugation_cascade-E3_ligases
Caption: and protein classes highly enriched in rat and mouse colonic epithelial cells (Data Sheets **S2**)  Mouse GO-term analysis  Click here for additional data file
Genes (211): FBXO4, ZMIZ1, HACE1, TBL1XR1, RNF181, SMU1, RBBP4, TRAF3IP2, TNFAIP3, CRBN, BRAP, EED, HECTD1, NOSIP, ZFP91, TRIM24, FBXL3, FUS, SKP1, UHRF2, UBE4A, ITCH, SKIC8, SMURF1, CDH1, HUWE1, FBXO3, RCHY1, DTX3L, DCAF11, HERC1, RING1, ZC3HC1, TLE1, GAN, VHL, DCAF7, ARIH2, RCBTB1, RC3H1, UBE3C, AMFR, DCUN1D1, HERC6, UBR1, SYVN1, LRRC41, RNF168, RNF40, TRPC4AP, FBXO42, NEDD4L, HERC4, CUL4B, CORO7, KLHL9, CDC27, CBX4, RIN2, IRF2BPL, RNF170, TRIM33, FBXL15, CUL1, POP1, ANAPC4, UBR5, WDTC1, TRIP12, STUB1, RNF123, VPS41, PPIL2, ANAPC7, CADPS2, WDR12, WDR26, DCAF1, UBR2, BIRC2, SH3RF1, LRSAM1, WDR82, TRIM32, TRIM56, RBCK1, DDB1, WWP2, FBXO7, RNF14, RNF2, MID2, TRIM26, MID1, VPS18, ARIH1, CBLL1, KCMF1, TRAF6, ARNT, RNF114, UFL1, PELI2, CUL3, RNFT1, PRPF19, DCAF6, KATNB1, FBXO6, ANAPC5, ZNRF1, SNRNP40, UBR4, CDC16, GRWD1, TRIM28, ATG16L1, SART1, RNF25, RHOBTB1, UBE3A, RBBP7, HECTD3, HERC2, MED8, MARCHF5, HLTF, MNAT1, FBXL12, MIB1, UHRF1, NACC1, NUP43, KEAP1, ANAPC1, ZNRF3, WDR76, ANAPC2, RNF31, PHIP, DCAF5, NLE1, RACK1, CDC26, CUL5, KCTD5, CBL, XIAP, RANBP2, GNB2, UBE4B, TBL1X, PIAS4, EP300, TRIM65, DCUN1D2, TRAF2, BTRC, CDC20, RDX, ATL2, FBXO22, KLHL2, DCAF8, SOCS6, RBBP5, TRIM25, CUL2, DDB2, RABGEF1, TOM1, TMF1, PAFAH1B1, UBE3B, IRF2BP1, COP1, FBH1, TLE3, CUL4A, RNF213, NFX1, TRIM31, CDC23, FBXW11, ELOB, PWP1, CREBBP, DTX1, PML, WDR5, NEDD4, ASB6, LTN1, TRIM21, MUL1, DCAF13, HDAC4, CNOT4, RNF7, RICTOR, MYCBP2, TRIM2, TRIM36, TRIM16, CIAO1, ATG5, RNF20, PDLIM2, FBXO45, RNF126, RBBP6

Column: Data_Sheet_2.XLSX-Ubiquitin_conjugation_cascade-DUBs
Caption: and protein classes highly enriched in rat and mouse colonic epithelial cells (Data Sheets **S2**)  Mouse GO-term analysis  Click here for additional data file
Genes (44): USP27X, USP33, USP5, USP30, BRCC3, OTUB1, OTUD6B, USP10, ATXN3, UFD1, USP43, USP9X, USP46, USP48, COPS6, USP4, CYLD, PSMD14, EIF3F, SENP8, USP47, USP7, USP14, UFSP1, UFSP2, USP28, USP24, USP8, COPS5, UCHL3, USP15, USP16, USP39, USP19, USP38, USP3, VCPIP1, USP9Y, UCHL5, UBP1, USP25, USP34, USPL1, USP40

Column: Data_Sheet_3.XLSX-Ubiquitin_conjugation_cascade-E3_ligases
Caption: classes highly enriched in rat and mouse colonic epithelial cells (Data Sheets S2 and **S3**)  Rat GO-term analysis  Click here for additional data file
Genes (246): ZFP91, EED, SART1, CORO7, CUL4A, ANAPC7, UBE3A, MID1, LITAF, DCAF11, CBLB, CDC20, WDR5, WWP2, RBBP4, HERC4, ITCH, SMURF2, MNAT1, BRWD1, BMI1, CADPS2, CIAO1, WDR82, ATG5, UBR1, DCAF5, ARIH2, RNFT1, TRIM31, RNF128, PAFAH1B1, ATG16L1, WDR53, TRIM2, PELI1, DCUN1D3, FBXL14, UBR5, CBLC, FBXO7, WDR12, TRIM33, TRIM65, DCUN1D1, RCBTB1, SKIC8, WDR26, WDR76, TRIM25, RNF14, NEDD4L, RHOBTB1, RANBP2, RBX1, FBXW7, DTX3L, RBCK1, CUL4B, TRIM13, FBXL15, TRIM41, TBL1X, RBBP7, LTN1, ANAPC4, HLTF, FBXO33, FBXW11, KEAP1, LNX1, NSMCE2, TLE3, NUP43, CDC16, CDC27, ARNT, TRIM24, ELOC, TRIM11, STUB1, COP1, HERC2, EP300, UFL1, MYCBP2, TH, TRIM47, MIB1, SNRNP40, MKRN1, GAN, CNOT4, TRIM37, PDLIM2, SH3RF1, RNF25, DCAF8, UHRF1, RNF111, FUS, CBL, RBBP6, MID2, PWP1, TRIP12, WSB2, CDC26, TLE1, XIAP, RNF185, CRBN, MGRN1, DDB1, TRIM16, PDZRN3, FBXL19, FBXO3, RNF123, RACK1, KAT2B, TRIM21, RCHY1, ZMIZ1, GNB2, PML, ATL2, UBE3B, LRRC41, KATNB1, ANAPC5, FBH1, ZMIZ2, TRIM36, SPSB2, SMURF1, RNF213, TRIM26, TRAF6, MARCHF5, DCUN1D2, PHIP, FBXO42, ZNRF2, SMU1, KCTD6, TOM1, KCMF1, FZR1, FBXW5, TNFAIP1, ERCC8, RHOBTB2, RNF220, FBXO6, UBE3C, TRIM3, CUL1, DCAF1, ANAPC10, UBR2, DCAF6, AMFR, FBXW2, TRAF2, PPIL2, RC3H1, BRAP, IRF2BP1, RNF31, UBR4, FBXO22, TRIM63, DCAF15, NOSIP, CUL2, CDC23, UBE4A, DCAF13, PIAS2, NLE1, RBBP5, DCAF7, ANAPC1, RNF135, TRIM5, RNF40, CDH1, SKP1, ASB6, NEDD4, WDTC1, KLHL9, KLHL20, ZC3HC1, UHRF2, TRAF3IP2, TRIM28, TMF1, CDCA3, TBL1XR1, RNF2, RNF114, WDR59, PRPF19, AURKA, FBXO4, HECTD1, RNF20, RDX, RNF4, TRAF7, IRF2BPL, BIRC2, ARIH1, KLHL22, SOCS6, RICTOR, RIN2, RING1, HDAC4, TRIM32, RABGEF1, CUL5, TNFAIP3, ELOB, GRWD1, CUL9, NSMCE1, POP1, SYVN1, HECTD3, VPS18, SHPRH, ANAPC2, RNF167, CBLL1, RFFL, UBE4B, CREBBP, DDB2, CUL3, RNF7, HERC1, KLHL10, RNF181

Column: Data_Sheet_3.XLSX-Ubiquitin_conjugation_cascade-DUBs
Caption: classes highly enriched in rat and mouse colonic epithelial cells (Data Sheets S2 and **S3**)  Rat GO-term analysis  Click here for additional data file
Genes (45): PSMD14, USP25, ATXN3, USP8, USP5, USP19, USP1, USP40, USP53, USP14, USP38, SENP8, SENP3, USP32, COPS5, USP47, BAP1, USP9X, USP43, USP10, USP24, USP34, USP16, USP15, SENP2, UBP1, USP39, USP3, USP7, YOD1, VCPIP1, BRCC3, UFSP2, OTUB2, STAMBPL1, USP28, USP4, OTUD6B, UFD1, OTUB1, UCHL3, COPS6, SENP7, EIF3F, UCHL5
